Gene lists read by software from the paper's tables and supplementary files (Rummagene). Names were converted to human gene symbols, whatever the organism studied; row order is not kept.

Genes (8): BAMBI, SMAD1, BMP8B, LTBP1, PITX2, FST, PPP2R1B, ID4
Column: 41598_2020_Article_60351.nxml--Name
Caption: by Wuhan Biofavor Bioceth Service Co., LTD(Hu bei). Primer sequences are shown in Table **4**  mRNA primer sequenceb-actinReverseSMAD1BAMBIPITX2LTBP1BMP8BID4PPP2R1BFST

Genes (10): BMP8B, TGFB2, PITX2, LTBP1, FST, BMP8A, ID4, SMAD1, PPP2R1B, BAMBI
Column: 41598_2020_60351_MOESM1_ESM.docx-0-TGF-beta_signaling_pathway_10_target_genes_and_195_target_miRNAs_3
Caption: Appendix A and B

Genes (25): CACNB1, MAPKAPK5, IL1R2, DUSP16, HSPA6, DUSP5, TGFB2, NTRK2, IL1R1, FGFR1, DAXX, MAPT, MAPK8IP3, MEF2C, FLNB, DUSP1, BRAF, CACNG5, MRAS, CACNG1, STK3, PLA2G4E, MAP3K7, MAP3K3, AKT2
Column: 41598_2020_60351_MOESM1_ESM.docx-1-MAPK_signaling_pathway_26_target_genes_and_565_target_miRNAs_3
Caption: Appendix A and B

Paper: PMC7066195
